Paper: PMC3959773
Gene lists read by software from the paper's tables and supplementary files (Rummagene). Names were converted to human gene symbols, whatever the organism studied; row order is not kept.

Column: v1.xml-Table_2-Mutated_gene
Genes (13): TYMP, SUCLA2, POLG2, SUCLG1, TWNK, OPA1, POLG, TK2, RRM2B, DGUOK, GFER, MPV17, MFN2
